Gene lists read by software from the paper's tables and supplementary files (Rummagene). Names were converted to human gene symbols, whatever the organism studied; row order is not kept.

Genes (6): ALDH1A1, CD24, CD44, GAPDH, KLF4, KLF9
Column: NIHMS736095-supplement-5.docx-0-Gene
Caption: Mix on an iCycler system (Bio-Rad, Hercules, CA) using specific sets of primer pairs (**Table S1**)

Paper: PMC4684758
